Gene lists read by software from the paper's tables and supplementary files (Rummagene). Names were converted to human gene symbols, whatever the organism studied; row order is not kept.

Genes (14): CDC45, KNTC1, GINS2, CXCL8, EXO1, RFC4, CXCL5, CDA, RMI2, PSCA, MCM2, TOP2A, TNFAIP6, BLM
Column: 12885_2021_Article_8412.nxml--Gene
Caption: tissue-specific expression of the hub genes in different cancer types is shown in Fig. 1**3**  Functional analysis of possible prognostic genes for the progression of cervical cancerMCM2TOP2ABLMRMI2EXO1RFC4PSCAKNTC1CDC45GINS2CXCL8TNFAIP6CXCL5CDA

Paper: PMC8236200
